Paper: PMC11797823
Gene lists read by software from the paper's tables and supplementary files (Rummagene). Names were converted to human gene symbols, whatever the organism studied; row order is not kept.

Column: JCTH-13-169-s001.xlsx-Table_S1-Table_S1_Gene_list_of_ultra-deep_targeted_NGS_panel_YuansuTM_OrigiMed
Genes (56): STAT4 ABL1 KDM5C MS4A1 TSHR GSK3B KRAS DDR1 AMER1 MYD88 FGF23 FH PARP3 AKT3 BLK ALK RAD50 CSNK1A1 MAGI2 ERG IRF4 RANBP2 EPCAM TET1 ATM MED12 TENT5C NSD1 CD79A SMAD4 BTK RHOA BARD1 SDHA EWSR1 ATF1 SPEN FRS2 RAC1 GID4 BRIP1 NKX2-1 MLH1 IDH1 PDK1 PLCG2 PRKCI POLE COL1A1 TNFRSF14 WT1 CDKN2A KIT FAT1 BRCA2 BRCA1

Column: JCTH-13-169-s001.xlsx-Table_S1-Unnamed_1
Genes (55): MEF2B ERRFI1 NBN POLB IRS2 KDM6A RARA SPINK1 CTCF SDHB FANCM NOTCH1 FUBP1 TYK2 MET EPHA2 IDH2 ABL2 LCK STK11 MAP2K1 FGF3 NTRK1 XIAP BCR RAD51 PIK3C2B CRBN ERBB2 ATM SMARCA4 BRCA2 PRKDC CD79B MSH6 PARP4 BLM DDR2 RICTOR TET2 FAT3 FLCN GLI1 CDKN2B PMS2 CAMTA1 H3-3A TNFSF11 RAD50 ATR MSH2 FANCA MYB BCL2 APC

Column: JCTH-13-169-s001.xlsx-Table_S1-Unnamed_2
Genes (54): ATR HCK BRAF ACVR1B MSH6 MEN1 CREB3L1 NTRK2 DICER1 ERBB4 BLM ESR1 U2AF1 RNF43 ITK RB1 SPOP PAX5 TET3 APEX1 PMS2 IGF1R FGF4 SMARCB1 BCL2L1 CTNNA1 EPHA3 FANCC CDC73 RAD51 RAD51C SDHC CARD11 FANCA MAP2K2 NOTCH2 GLI2 TNFSF13B LIMK1 FAT4 POLB CDKN2C XPO1 PARP1 KDR FLI1 BMPR1A PIK3CA FUS NCOA2 STK24 MSH2 PRSS1 CHEK2

Column: JCTH-13-169-s001.xlsx-Table_S1-Unnamed_3
Genes (52): HDAC9 IGF2 CREB3L2 FANCL PIK3CB NOTCH3 EPHA5 CDH1 SDHD BCL2L11 NTRK1 PRSS8 GLI3 FANCD2 AR TFE3 ACVR2A XRCC2 BRCA1 CEBPA BMX MSH2 CTNNB1 POLD1 RAD51 SPTA1 MST1R FGF6 ROCK1 SS18 NTRK3 FYN MERTK RBM10 LMO1 RAD51B UGT1A1 DNMT3A CBFB KEAP1 JAK1 ATRX SUFU ETV1 FBXW7 NCOR1 APEX1 FLT1 TNK2 PBRM1 MAP2K4 SMARCD1

Column: JCTH-13-169-s001.xlsx-Table_S1-Unnamed_4
Genes (51): PTCH1 MTOR JAK2 NTRK2 AURKA CBL RAD51C PIK3CD SMO TOP1 CUL3 FANCD2 VEGFA SYK ROCK2 LRP1 MET CDK12 FANCE XRCC3 NUP93 MAP3K1 GNA11 FGF7 BCL2 CFTR NEK11 ADAM29 SRC BRCA2 BCL2L2 GABRA6 NOTCH4 FEN1 TGFBR1 MUTYH IKBKE ETV4 EPHA7 POLD1 DOT1L TMPRSS2 SETD2 KEL ARAF RECQL FLT3 BRAF HGF CREBBP POLE

Column: JCTH-13-169-s001.xlsx-Table_S1-Unnamed_5
Genes (52): ADGRA2 KIT PAK3 ARFRP1 SNCAIP YES1 NOTCH1 REL FEV FLT4 TAF1 PDCD1 PPP2R1A RAD51D SRMS BRCA1 PTEN PIK3CG CDK4 CRKL NF1 CXCR4 GNA13 BCL6 EPHB1 PALB2 ETV5 MAP3K13 NPM1 TGFBR2 BRD4 HNF1A PDGFRA FANCF AURKB GATA1 PARP2 SF3B1 CHD2 MUTYH DDR2 MGMT DPYD LRP1B ROS1 TOP2A FGFR1 IKZF1 VHL RAD54L JAK3 CCND1

Column: JCTH-13-169-s001.xlsx-Table_S1-Unnamed_6
Genes (51): CYLD CRLF2 TIE1 EGF RELA CCND2 PALB2 AKT1 IL7R MYB TP53 SOCS1 RAF1 JUN WEE1 FANCE BRCA2 SS18 PIK3R1 CDK6 FOS FGF10 ZBTB2 PRDM1 CHD4 EGFR NR4A3 SIK1 RAD52 ERBB2 HRAS FANCG ARID1A PTK2 AXIN1 GATA2 NF2 MAP4K5 PDCD1LG2 KLHL6 MITF FGFR2 ETV1 PARP3 GNAQ LRP2 RPTOR ETV6 TBX3 NRG1 BCOR

Column: JCTH-13-169-s001.xlsx-Table_S1-Unnamed_7
Genes (50): ARID1B ERBB3 MCL1 TCF7L2 EWSR1 RELB PDGFB GNAS RUNX1 BCORL1 PRKN CDK8 PTK6 SOX10 PREX2 CCND3 SSX1 KAT6A BRD4 EGFR INHBA TPMT HSD3B1 ETV4 FANCG KMT2A ZNF217 MYC NRAS NFE2L2 MLH1 FGFR1 PIK3R2 SLIT2 GATA3 CHEK1 AXIN2 CSF1 LYN POLB FGF12 WEE2 FANCL FGFR3 AKT2 CYP17A1 TIPARP FOXL2 RARA RAD54B

Column: JCTH-13-169-s001.xlsx-Table_S1-Unnamed_8
Genes (50): TEK EMSY RUNX1T1 ETV5 RAD54L ERBB4 CYP2D6 CHEK2 SOX2 PARP1 AXL TMPRSS2 GATA4 PDGFRA CCNE1 CSF1R RET NFIB FGFR4 LZTR1 EZH2 KMT2C FGFR2 MDM2 SMAD2 FGF14 ZNF703 KDM5A FANCM MPL HSP90AA1 FOXO1 AKT3 BRIP1 PTPN11 STAG2 CDKN1A INPP4B TSC1 POLD1 NSD2 PKD2 BLM BCR ARID2 NRG1 JAK2 GRIN2A PRKACA MYCL

Column: JCTH-13-169-s001.xlsx-Table_S1-Unnamed_9
Genes (49): RAF1 NFKBIA BTG1 CCN6 CD274 TERT PLA2G1B ASXL1 GATA6 PRKAR1A TNFAIP3 FOXP1 PARP2 KMT2D DAXX QKI FAM135B GRM3 ERCC1 FGF19 RXRA SOX9 BRCA1 ALK CIC FGR IRF2 STAT3 MRE11 FGFR3 MACC1 ROS1 BIRC5 EP300 CDKN1B RHBDF2 KDM5B FAS MYCN ETV6 BAP1 ZNF750 CSK NRG3 HTATIP2 PDGFRB SMAD3 TSC2 MDM4

Column: JCTH-13-169-s002.xlsx-Table_S2-Unnamed_1
Genes (5): MUTYH CDKN2B TGFBR1 CDKN2A ERRFI1
